Gene lists read by software from the paper's tables and supplementary files (Rummagene). Names were converted to human gene symbols, whatever the organism studied; row order is not kept.

Genes (50): GATA2, HDAC7, CSF2, RUNX1, PAX5, ETV6, VAV1, STAT3, VEGFA, HDAC4, CHST15, NOTCH1, TLR4, IL31RA, SFXN1, CD34, KIT, GATA1, PTPRC, CBFB, STAT1, CD14, FZD1, INHBA, CEBPG, IL12B, LEF1, PECAM1, CD164, MAP4K1, HDAC5, JAG1, IRAG2, NOTCH2, RBPJ, CD44, TNFSF11, CEBPE, HDAC9, POFUT3, NCOA6, CD27, ASH2L, CCR1, ETS1, IL6ST, CD3D, TAL1, ANGPT1, LMO2
Column: 41375_2021_1325_MOESM1_ESM.docx-1-Gene
Caption: genes was assessed using quantitative real-time PCR (primer sequences are listed in Supplementary Table **1**)  Supplementary Information

Genes (5): GYPA, CEACAM8, CD34, CD19, CD14
Column: 41375_2021_1325_MOESM1_ESM.docx-3-Antigen
Caption: genes was assessed using quantitative real-time PCR (primer sequences are listed in Supplementary Table **1**)  Supplementary Information

Genes (24): PTPRC, HDAC7, CHST15, HDAC5, CD34, IRAG2, NOTCH1, RUNX1, CEBPE, GATA1, CCR1, CSF2, ANGPT1, GATA2, JAG1, CD27, ETS1, NCOA6, SFXN1, LMO2, MAP4K1, CD44, TLR4, VEGFA
Column: 41375_2021_1325_MOESM1_ESM.docx-4-Day_of_expansion
Caption: genes was assessed using quantitative real-time PCR (primer sequences are listed in Supplementary Table **1**)  Supplementary Information

Genes (21): CD44, ANGPT1, NOTCH1, IL12B, JAG1, KIT, HDAC9, NOTCH2, CBFB, GATA2, CSF2, LMO2, CEBPG, TLR4, FZD1, HDAC5, ETV6, SFXN1, VEGFA, STAT1, PTPRC
Column: 41375_2021_1325_MOESM1_ESM.docx-4-Day_of_expansion_4
Caption: genes was assessed using quantitative real-time PCR (primer sequences are listed in Supplementary Table **1**)  Supplementary Information

Paper: PMC8478657
